Paper: PMC13733699
Gene lists read by software from the paper's tables and supplementary files (Rummagene). Names were converted to human gene symbols, whatever the organism studied; row order is not kept.

Column: media-2.xlsx-Feature_weights-feature
Genes (221): A2ML1, ABCA12, ADGRF1, ADGRF4, ADH1B, AGTR2, AKR1B10, ALPP, AMY1A, AMY1C, ANKRD55, ANXA8, AOX1, ASIC2, ATP12A, ATP1A2, ATP6V0A4, ATP6V1B1, B4GALNT2, BIVM-ERCC5, BPIFB1, BRINP2, C1orf116, C2CD4A, C4BPA, CADPS, CALB2, CCN5, CDC20B, CDH16, CEACAM6, CEMIP, CHD5, CHI3L1, CHI3L2, CLCA4, CLDN22, CLDN4, COL11A1, COL9A1, COMP, CPA4, CRISP3, CSF3, CSMD3, CXCL13, CXCL14, CXCL5, CXCL8, CYP24A1, CYP26A1, CYP2C18, CYP2C9, CYP3A5, DRGX, EDN2, EPYC, ERMN, ETNPPL, F2, FBN3, FGA, FGB, FMC1-LUC7L2, FMO1, FXYD2, FXYD4, GALNT15, GALNT5, GAST, GIMAP1-GIMAP5, GLYATL3, GMNC, GP1BB, GP2, GPX3, GREM1, GRIA2, GSG1L, GSTA1, HABP2, HAP1, HAPLN4, HAVCR1, HBG1, HMGCS2, HOXA13, HPCAL4, IDO2, IGFBP1, IGFN1, IGLL5, IHH, IL11, IL1A, INHBA, IRX3, IRX6, ISY1-RAB43, KCNC2, KCNH5, KRT13, KRT5, KRT6A, LBP, LEFTY1, LEFTY2, LHFPL3, LIPH, LOC102724197, LOC102724560, LRP2, LRRC26, LRRTM4, LY75-CD302, MBOAT4, MICOS10-NBL1, MMP1, MMP10, MMP12, MMP26, MMP27, MMP3, MMP7, MMP8, MT1G, MT1H, MT1M, MUC4, MUC5AC, MUC5B, MUC6, MYO3A, MYOCD, MYOT, NECAB1, NLRP5, NOTUM, NPIPA3, NUTM2E, OLFM4, OVGP1, PADI1, PAEP, PAK5, PCDH8, PDE6A, PDZK1, PEBP4, PEDS1-UBE2V1, PENK, PKHD1L1, PLA2G2A, PLA2G4E, PLA2G4F, PRL, PROK1, PTPRN, PTPRR, RBP4, RGPD1, ROS1, RPS10-NUDT3, RYR3, S100A1, S100P, SAA2, SCARA5, SCEL, SCGB1D2, SCGB1D4, SCGB2A2, SDK2, SERPINA4, SERPINB2, SERPINB3, SERPINB4, SERPINB7, SFRP4, SFRP5, SIX1, SLC10A6, SLC15A1, SLC25A48, SLC30A2, SLC3A1, SLC51B, SLC5A5, SLC5A8, SLC60A1, SLC6A14, SLITRK6, SMCO3, SOSTDC1, SPDEF, SPINK1, SPOCD1, SST, SULT1E1, TBC1D3D, TBC1D3E, TCN1, TIFAB, TIGD1, TM4SF4, TMEM132D, TMEM190, TMEM252, TNFSF12-TNFSF13, TNNC1, TRH, TRIM39-RPP21, TRIM6-TRIM34, TRPM8, UGT1A6, UGT2B17, VGF, VWA5B2, WIF1, XDH, ZPLD1

Column: media-3.xlsx-Feature_weights-feature
Genes (97): ARHGAP11A, ATAD2, AURKA, AURKB, BEX4, BUB3, CALM2, CCDC12, CCNE1, CCNJL, CDC20, CDC25A, CDC6, CDCA2, CDCA3, CDCA4, CDCA8, CDK1, CENPE, CENPF, CENPK, CHAF1A, CKAP2, CKAP2L, CKS1B, CKS2, CLSPN, COX6B1, DCAF7, DEPDC1, DIABLO, DTL, DUT, E2F1, EXO1, FEN1, FUBP1, G2E3, GATAD2B, GMNN, H4C3, HILPDA, HJURP, JPT1, KIF14, KIF23, KIF2C, KIF5B, KIFC1, KPNA2, MCM10, MCM3, MCM4, MCM5, MCM6, MKI67, MYADM, NDC80, NDUFS5, NUCKS1, PARK7, PARP1, PCNA, PIF1, PNISR, PRC1, PRKDC, PRRC2C, RIC3, RPL32, RPL35A, RPL37A, RPL38, RPS5, SACK1D, SELENOH, SGO1, SGO2, SNRPD2, SPC25, SPDL1, SSBP1, SUPT16H, TK1, TMA7, TNPO1, TOP2A, TPX2, TRAPPC1, TTK, TUBB, UBC, UBE2C, VPS72, XRCC5, YWHAQ, ZSCAN10

Column: media-3.xlsx-Feature_weights-gene
Genes (100): ARHGAP11A, ATAD2, AURKA, AURKB, BEX4, BUB3, CALM2, CCDC12, CCNE1, CCNJL, CDC20, CDC25A, CDC6, CDCA2, CDCA3, CDCA4, CDCA8, CDK1, CENPE, CENPF, CENPK, CHAF1A, CKAP2, CKAP2L, CKS1B, CKS2, CLSPN, COX6B1, DCAF7, DEPDC1, DIABLO, DTL, DUT, E2F1, EXO1, FEN1, FUBP1, G2E3, GATAD2B, GMNN, H4C13, H4C2, H4C3, H4C5, HILPDA, HJURP, JPT1, KIF14, KIF23, KIF2C, KIF5B, KIFC1, KPNA2, MCM10, MCM3, MCM4, MCM5, MCM6, MKI67, MYADM, NDC80, NDUFS5, NUCKS1, PARK7, PARP1, PCNA, PIF1, PNISR, PRC1, PRKDC, PRRC2C, RIC3, RPL32, RPL35A, RPL37A, RPL38, RPS5, SACK1D, SELENOH, SGO1, SGO2, SNRPD2, SPC25, SPDL1, SSBP1, SUPT16H, TK1, TMA7, TNPO1, TOP2A, TPX2, TRAPPC1, TTK, TUBB, UBC, UBE2C, VPS72, XRCC5, YWHAQ, ZSCAN10
